Paper: PMC9007914
Source: Rummagene, which extracts columns of genes from supplementary tables. Genes are given as human symbols even where the study used another organism, and not in the table's order.

Column: v1.xml-Table_1-Gene
Genes (52): A2M B2M BPI CALCR CCL3 CCL4 CSF2RA CSF2RB CSF3 CXCL2 CXCL8 DEFA4 ELANE ESD FGF2 ICAM1 IFNG IL10 IL10RA IL10RB IL12RB1 IL12RB2 IL13RA1 IL13RA2 IL17D IL1A IL1B IL1RN IL23A IL23R IL2RA IL2RB IL2RG IL4R IL5RA IL6 LBP LCN2 LDHA LDHB LDHC LDHD LTF MMP3 RETN THBS1 TIMP1 TNF VEGFA VEGFB VEGFC VWF

Column: v1.xml-Table_2-Common_top_expressed_molecules_in_S_aureus_PJI_and_S_epidermidis_PJI
Genes (39): ARSI ATOH7 CAMK2N2 CCNI2 CELA1 DCAF4L2 DLX2 DMRTA2 EFNA2 EN1 F7 FCRL4 FOXE3 FOXI3 GABRG3 GDF2 GPM6A HDGFL1 LDLRAD1 LYPD4 NEUROD1 NEUROD2 NKX2-5 NKX3-1 ONECUT3 OR52E8 PAN3 PI3 PRSS56 S1PR2 SALL3 SLITRK1 SLITRK2 SPATA22 TGM3 UMOD VAX1 VSIG10 WT1

Column: v1.xml-Table_2-Top_expressed_molecules_detected_in_S_aureus_PJI
Genes (7): CCL20 CXCL8 CYP26C1 HOXC13 IL1B NKX1-2 PF4V1

Column: v1.xml-Table_2-Top_expressed_molecules_detected_in_S_epidermidis_PJI
Genes (7): C1QL1 ENPP7 HMX3 KCNG3 ONECUT1 PHOX2B SPMAP2
